Source: Rummagene, which extracts columns of genes from supplementary tables. Genes are given as human symbols even where the study used another organism, and not in the table's order.

Genes (9): VDR, PPP1R12A, SYT1, HMGA2, TMTC1, MDM2, PAWR, CYP27B1, SOCS2
Column: pone.0016044.s003.xlsx-Sheet1-Unnamed_2
Caption: detect the effects of variants with frequencies below 5% (22% power on average), see **Table S3**  Estimated power to detect effects of chromosome 12 SNPs.(XLSX)  Click here for additional data file

Paper: PMC3040176
